Paper: PMC12853821
Gene lists read by software from the paper's tables and supplementary files (Rummagene). Names were converted to human gene symbols, whatever the organism studied; row order is not kept.

Column: 13058_2025_2187_MOESM2_ESM.pdf-0-Unnamed_0
Genes (5): AR, FOXA1, RPL37A, SPDEF, TFF3
